Paper: PMC11305243
Source: Rummagene, which extracts columns of genes from supplementary tables. Genes are given as human symbols even where the study used another organism, and not in the table's order.

Column: mmc1.docx-1-Targets
Genes (22): ADH1B, AHR, ALB, ALDH2, CYP17A1, GSTP1, IL1B, IL6, MTTP, NCAN, NR1H4, PIK3CG, PPARA, PPARD, PPARG, PRKACA, PRKCA, SHBG, SREBF1, TLR4, TNF, VLDLR
